Paper: PMC13717762
Gene lists read by software from the paper's tables and supplementary files (Rummagene). Names were converted to human gene symbols, whatever the organism studied; row order is not kept.

Column: ao6c08064_si_003.pdf-0-S6
Genes (17): RPS27, RPS21, FAU, RPS18, RPS20, RPS24, RPS29, RPS19, RPS28, RPS23, RPS13, RPS17, RPS26, HTR1E, RPS16, RPS15, RPS25
